Paper: PMC7115161
Gene lists read by software from the paper's tables and supplementary files (Rummagene). Names were converted to human gene symbols, whatever the organism studied; row order is not kept.

Column: mmc2.xlsx-Extended_Table_S1-Unnamed_2
Genes (14): ADAMTS15, ASH1L, FZD7, MCM6, PARP1, PFAS, PLEKHA6, RANBP2, RPS18, RPS27A, SMARCC2, TIMP3, USP34, YARS1

Column: mmc2.xlsx-Extended_Table_S2-Unnamed_2
Genes (104): ACADVL, ADAMTS15, ANXA6, ASH1L, ASMTL, ATP2B1, ATP5F1A, ATP5F1B, ATP5PD, ATP5PO, BSG, CALM1, CALU, CAPNS1, CBR1, CNDP2, COL11A1, DIAPH3, DLD, DNHD1, DPYSL3, EPHX1, ETFA, EXD3, FILIP1, FZD7, GAA, GART, GAS2L2, GCDH, GDI1, GLG1, GLUD1, GNAS, H2AC4, HADHA, HADHB, HEXB, HMOX1, HNRNPA2B1, HNRNPH2, HSD17B12, HSP90AA1, IDH2, IGFBP2, KCNH5, KIF4A, LMNA, LRIG3, LRPPRC, LRRK1, MAP1B, MCM6, MDH2, MYO7B, MYO9A, NPEPPS, PAICS, PARK7, PFAS, PHB1, PLEKHA6, PLOD1, PRCP, PRDX3, PRDX4, PRDX6, PSAP, PTK2, RAB7A, RANGAP1, RBMX, RCN1, RCN2, RPL13, RPS23, RPS27A, SCRN1, SERPINB6, SET, SFXN1, SLC25A3, SLC25A5, SMARCA5, SMARCC2, SNRNP200, SPARC, SRCAP, SRSF1, SSBP1, SYNE1, SYNE2, TIMP3, TMED10, TMED9, TOP2B, TRAP1, TSBP1, TUBB2B, TUFM, USP34, VDAC1, WDFY4, YARS1

Column: mmc2.xlsx-Extended_Table_S3-Unnamed_2
Genes (74): AARS1, ADAMTS15, ADH1A, ARAP2, ARL6IP5, ASH1L, ATP2B1, ATP5PO, ATP6V1B2, BAG3, BLTP1, BSG, CMYA5, CNTNAP3B, COBLL1, COL11A1, DDX3X, DIAPH3, DNAJA1, DYNC1H1, DYSF, EIF3CL, ERC2, EXD3, EXO1, GNAS, HMOX1, HSP90AA1, HSPA1B, HSPA6, HSPA8, HSPH1, INF2, KANSL1, KANSL3, LGSN, LRIG3, LRRK1, MACF1, MAP1B, MRC2, NCOA2, NF2, NPC2, NPEPPS, ONECUT3, PARP1, PFAS, PFKP, PSMD1, PTK2, RANBP2, RANGAP1, REV3L, RPS27A, RSF1, SETX, SKP1, SMARCC2, SMG1, SNRNP200, SPTAN1, SQSTM1, SRCAP, SSBP1, SYNE1, TCP1, TDRD1, TLN1, TRAP1, TUBB2B, USP34, WDFY4, ZSCAN30

Column: mmc2.xlsx-Extended_Table_S4-Unnamed_2
Genes (82): AARS1, ADH1A, ARAP2, ARL6IP5, ASH1L, ASMTL, ATP2B1, BAG3, BLTP1, CAPRIN1, CAST, CMYA5, CNTNAP3B, COBLL1, CSE1L, DDX3X, DIAPH3, DNAJA1, DYNC1H1, DYSF, EEF2, EIF3B, EIF3CL, EIF4A1, EIF4G1, EPHX1, ERC2, EXO1, GART, GET3, GLG1, GNAS, HMOX1, HSP90AA1, HSPA1B, HSPA6, HSPA8, HSPH1, INF2, KANSL1, KANSL3, LIFR, LRRK1, MAP1B, MCM6, ME1, MRC2, MYO9A, NCOA2, NF2, NPEPPS, P3H1, PABPC4, PARP1, PFAS, PGD, PLEKHA6, PSMC4, PSMD1, PTK2, RANBP2, RANGAP1, REV3L, RPL3, RPS27A, RSF1, SCRN1, SETX, SKP1, SNRNP200, SOD1, SPTAN1, SQSTM1, SYNE1, TCP1, TIMP3, TLN1, TOP2B, TUBB2B, USP34, VCP, ZSCAN30

Column: mmc1.docx-0-Gene_Homo_sapiens
Genes (7): FIS1, GAPDH, MFN1, MFN2, OPA1, PINK1, SQSTM1
